Paper: PMC11657990
Source: Rummagene, which extracts columns of genes from supplementary tables. Genes are given as human symbols even where the study used another organism, and not in the table's order.

Column: 13287_2024_4092_MOESM2_ESM.docx-0-Primers_for_RT-qPCR
Genes (8): BGLAP, PDGFC, RUNX2, DMP1, GLUD1, GLUD2, DSPP, IGF2
